Paper: PMC8595470
Gene lists read by software from the paper's tables and supplementary files (Rummagene). Names were converted to human gene symbols, whatever the organism studied; row order is not kept.

Column: fonc-11-740452.nxml--Potential_genes
Caption: level of DOCK4 was the most different between normal and prostate cancer tissues ( **Table 2**)  Expression of potential target genes of miR-33b-3p in prostate cancerPAFAH1B2FEZF1CLOCKEPHA7AGO1BCL11BGABBR2DOCK4DLG2SYT1PLBD1FAT2URI1TOB1PRAMEF17
Genes (14): AGO1 EPHA7 TOB1 FEZF1 PRAMEF17 CLOCK GABBR2 PLBD1 DLG2 PAFAH1B2 FAT2 SYT1 URI1 BCL11B
